Paper: PMC9300015
Gene lists read by software from the paper's tables and supplementary files (Rummagene). Names were converted to human gene symbols, whatever the organism studied; row order is not kept.

Column: HEP-75-814-s012.docx-1-Gene
Caption: at room temperature. Sections were then incubated overnight at 4°C with primary antibodies (Table **S1**)  Click here for additional data file
Genes (6): HIF1A, KDR, KRT7, SCTR, VEGFA, VWF
